Source: Rummagene, which extracts columns of genes from supplementary tables. Genes are given as human symbols even where the study used another organism, and not in the table's order.

Genes (76): ABCF2 ADAMTS12 APC ARID3C ARL15 ARSB CAMK1D CASP8AP2 CDC25A CELF4 CEP350 CTR9 DIMT1 DOCK1 DYM EGFLAM EPG5 EPHB6 FBH1 FBXO15 FCHO2 GIT2 GRAMD1B HAUS1 HAUS3 HAUS6 HCN4 HDLBP HMCN1 IKZF2 ITPR2 JMY JPH2 KDM4C KIF21B LAMC1 LHFPL2 LIPG LZTR1 MAP3K1 MDN1 MEF2C NAPG NDFIP2 NFIL3 NSA2 NTRK2 POU6F2 PRKAA1 RAB27A RBBP6 RHOBTB3 RORA RUSC2 SENP2 SLC47A1 SMAD1 SMC3 SNAPC1 SNX13 SNX14 SOX18 TARS1 TATDN3 TJP2 TLN1 TMEM161B TMEM8B ULK4 USP42 USP48 WDR70 WDR76 WNT4 ZBTB7C ZNF608
Column: jkac135_supplementary_material_2.xlsx-Table_S2_Accelerated_genes-Table_S2_Genome-wide_accelerated_genes_according_to_the_branch_model_and_branch-site_model_of_CodeML
Caption: Supplementary Material provides the accession numbers of the downloaded genomes (Supplementary Table 1 in **Supplementary File 2**)  Click here for additional data file

Genes (14): ACBD6 ADAMTS6 ATP10B CNR1 CSMD1 CTBP2 CTNNB1 DIPK2B DYNC1I1 EFNA5 GABRR2 PEX5L PITPNB TAB3
Column: jkac135_supplementary_material_2.xlsx-Table_S4_Accelerated_CNEEs-Unnamed_4
Caption: Supplementary Material provides the accession numbers of the downloaded genomes (Supplementary Table 1 in **Supplementary File 2**)  Click here for additional data file

Genes (6): CAMK1D GIT2 IKZF2 JPH2 SOX18 WNT4
Column: jkac135_supplementary_material_2.xlsx-Table_S7_aBSREL_summary-Unnamed_3
Caption: Supplementary Material provides the accession numbers of the downloaded genomes (Supplementary Table 1 in **Supplementary File 2**)  Click here for additional data file

Paper: PMC9339318
